Paper: PMC7724732
Gene lists read by software from the paper's tables and supplementary files (Rummagene). Names were converted to human gene symbols, whatever the organism studied; row order is not kept.

Column: 12711_2020_592_MOESM10_ESM.xlsx-Hoja1-Targeted_gene
Caption: (Table 4). Six SNPs had unknown positions on the genome after the lift-over from Sscrofa**10**  Additional file 10: Table S8. Associations identified in the within trait eGWAS. Thirty-nine SNPs showed significant associations (FDR ≤ 0.05) with semen phenotypes in the GWAS and also displayed significant association with the abundance of genes which abundance correlated with the same phenotype (P-value ≤ 0.05). Chr = chromosome. FDR = False Discovery Rate; ACRO_5 = Abnormal Acrosomes 5 min; HABN = Head abnormalities
Genes (8): RAB1B, HARS1, EPB41L3, IQCJ, NCLN, ACTR2, ASCC1, AATF

Column: 12711_2020_592_MOESM7_ESM.xlsx-Hoja1-Unnamed_9
Caption: had to be in LD with the cognate GWAS hit. After filtering, we identified **7**  Additional file 7: Table S5. SNPs identified in the RNA-seq data mapping within the GWAS regions. Chr = chromosome. LD = linkage disequilibrium. Genotypic frequency for each of the genotypes. # samples called = number of samples with reads in the given SNP position
Genes (18): ABHD14A, PARP3, ULK4, GNL3, CCDC13, CHD2, IQCF5, GASK1A, EXOSC7, NEK4, POC1A, KATNAL2, ABHD5, PHF7, TOPAZ1, NT5DC2, KIF15, IQCF2
